Paper: PMC12215840
Source: Rummagene, which extracts columns of genes from supplementary tables. Genes are given as human symbols even where the study used another organism, and not in the table's order.

Column: 42003_2025_Article_8370.nxml-Table_2-Type
Genes (16): A2M AGT APOE AZGP1 CP CST3 GC HP HRG MMRN1 ORM1 SERPINA3 SERPINC1 SERPING1 TF TTR

Column: 42003_2025_8370_MOESM3_ESM.xlsx-Supplementary_Data_11-Unnamed_1
Genes (140): A1BG A2M ABCC10 ABI3BP AFM AGT AHSG ALB AMBP APLP1 APOA1 APOA2 APOA4 APOC3 APOD APOE APOH APP AZGP1 B2M B4GAT1 BTD C1R C3 C4B C6 C7 C8A C9 CD14 CD22 CDH2 CFB CFD CFH CFI CHGA CHI3L1 CLEC3B CLSTN1 CLU COL18A1 CP CPAMD8 CPE CRTAC1 CRYGS CST3 CTSD CUTA DCD DKK3 EFEMP1 ENO1 ENPP2 F12 F2 FAM3C FBLN1 FBN1 FCGBP FGB FGG FRZB GAPDH GC GPX1 GSN GTF2IRD2 HP HPX HRG HRNR HSD17B10 HSPG2 IGFBP2 IGFBP6 IGFBP7 IGLL5 IMPG2 ITIH2 ITIH4 ITM2B KNG1 KRT1 LGALS3BP LRG1 LRP2 LTBP2 LUM LYZ MFAP4 NPC2 OAF OPTC ORM1 ORM2 PCOLCE PCSK1N PEBP4 PGLYRP2 PLG PRELP PSAP PTGDS RARRES2 RBM26 RBP3 RBP4 RNASE4 RNASE7 RTBDN SEMA7A SERPINA1 SERPINA3 SERPINA4 SERPINA6 SERPINC1 SERPIND1 SERPINF1 SERPINF2 SERPING1 SERPINI1 SOD1 SOD3 SPARCL1 SPOCK1 SPON1 SPP1 TF TGFBI TIMP1 TMEM198 TNRC6C TPP1 TSPAN14 TTR VGF VTN WIF1
